Paper: PMC3812267
Source: Rummagene, which extracts columns of genes from supplementary tables. Genes are given as human symbols even where the study used another organism, and not in the table's order.

Column: v1.xml-Table_1-Gene
Genes (7): COL4A1, F2, F5, IL1B, IL6, MTHFR, TNF
